Paper: PMC9348018
Gene lists read by software from the paper's tables and supplementary files (Rummagene). Names were converted to human gene symbols, whatever the organism studied; row order is not kept.

Column: ALL-9999-0-s002.doc-12-Specificity
Genes (11): CD19 CD27 CD28 CD38 CD4 CD40LG CD69 CD8A PECAM1 SELL TNFRSF9
